Paper: PMC11021767
Gene lists read by software from the paper's tables and supplementary files (Rummagene). Names were converted to human gene symbols, whatever the organism studied; row order is not kept.

Column: Table1.DOCX-0-Primers
Genes (9): JUN, RHEB, FGFR1, CCL5, PCK1, FOS, CCNA2, CTSK, CCND1

Column: Table1.DOCX-4-Target
Genes (89): MME, VEGFA, NOS3, CYP1A1, MAPK14, CCNA2, SOD2, WAS, PTK2, TOP1, CDC42, SRC, TYMS, ESR1, PPARA, TGFBR1, PTPN11, PARP1, RELA, SDHA, ALB, EDN1, CHEK1, PPARG, GART, HPRT1, JUN, STAT3, ANXA5, BCL2, PLG, PTGS2, CTSD, AKT1, LDHB, DPP4, EGFR, PTGS1, APP, CCND1, MDM2, SERPINA1, ARF1, CYP19A1, RAB7A, HSPA8, JAK2, CCL5, AKR1B1, CAT, FOS, FASN, AURKA, ACE, CASP3, MAPK1, P4HB, REN, GSTP1, EIF4E, CYP3A4, TPI1, MMP2, HPGDS, RPS3, GSR, KDR, MYC, GC, DHFR, AR, CTSB, NCOA1, MTOR, EGF, MMP9, LCN2, HSP90AA1, NFKBIA, F2, PNP, ITGB3, RXRA, AHCY, RHOA, TP53, CREBBP, IL2, VCAM1

Column: Table1.DOCX-5-Gene_name
Genes (19): FGFR1, SRC, AKT1, RHOA, PTGS1, ROCK2, RELA, CCNA2, CTSK, PPARG, NFKBIA, NOS3, PCK1, SYK, CCND1, MAPK1, ITGB3, ARHGEF12, CCL5
